Paper: PMC6328607 (part 7 of 15)
Gene lists read by software from the paper's tables and supplementary files (Rummagene). Names were converted to human gene symbols, whatever the organism studied; row order is not kept.

Column: 41467_2018_7987_MOESM5_ESM.xlsx-Gene-Sets-Unnamed_276
Caption: (Weighted), and Metric for ranking genes (t Test). Values represent the False Discovery Rate (-log**2**)  Supplementary Data 2
Genes (22): HYOU1, TYMS, TLR6, INPP4B, DMPK, HDAC8, DRAM1, MAL, EOMES, GINS3, ADGRG2, ADAM12, HOXB5, CCN2, RPL29, CDC20, ASNSD1, MCM10, CHST11, DYNLT3, NDE1, PNP

Column: 41467_2018_7987_MOESM5_ESM.xlsx-Gene-Sets-Unnamed_277
Caption: (Weighted), and Metric for ranking genes (t Test). Values represent the False Discovery Rate (-log**2**)  Supplementary Data 2
Genes (22): H2AX, GPRC5C, SEZ6L2, IDH2, UBE2C, EPB41L4A, INPP4B, AHNAK2, MCM2, CTH, EDIL3, KRTAP12-2, ANGPTL2, MALL, GPR137B, CHST3, SPTY2D1, ZDHHC2, POSTN, RPL39L, HOXB6, DSCC1

Column: 41467_2018_7987_MOESM5_ESM.xlsx-Gene-Sets-Unnamed_278
Caption: (Weighted), and Metric for ranking genes (t Test). Values represent the False Discovery Rate (-log**2**)  Supplementary Data 2
Genes (22): EPHA2, RFC5, INSIG1, PLIN4, CTNNAL1, SF1, MTHFD2L, DTL, NGF, CHSY1, GGT5, IL17D, HOXB7, MCM3, CDC42BPG, IFRD2, TM7SF2, RPL6, GPX2, RPS6KA3, POU6F1, TAB2

Column: 41467_2018_7987_MOESM5_ESM.xlsx-Gene-Sets-Unnamed_279
Caption: (Weighted), and Metric for ranking genes (t Test). Values represent the False Discovery Rate (-log**2**)  Supplementary Data 2
Genes (23): UTP4, UHRF1, IGF2BP2, SLC4A4, RAB9B, EPRS1, ATF7IP2, KDELR2, RPN1, DBNDD2, INSIG2, HOXB8, GRB10, PLPP3, CDC42EP1, MAPKAPK2, TMEM150A, MAX, SF3B1, DTYMK, CTPS1, MCM4, TNFRSF25

Column: 41467_2018_7987_MOESM5_ESM.xlsx-Gene-Sets-Unnamed_280
Caption: (Weighted), and Metric for ranking genes (t Test). Values represent the False Discovery Rate (-log**2**)  Supplementary Data 2
Genes (23): PPP3CA, TNPO1, NECTIN2, IGFBP3, MCM5, GSDMC, RPS24, SLC36A1, ERBB2, AMZ2, CTTNBP2NL, HOXB9, CDCA3, TPST1, MAPKAPK3, DUSP1, UNG, SMIM3, ITGA3, PNISR, INSIG2, EDNRA, CIT

Column: 41467_2018_7987_MOESM5_ESM.xlsx-Gene-Sets-Unnamed_281
Caption: (Weighted), and Metric for ranking genes (t Test). Values represent the False Discovery Rate (-log**2**)  Supplementary Data 2
Genes (22): LRRC15, ING3, SREK1IP1, DUSP4, SRSF7, MCM7, TRAP1, CXADR, PRNP, TBX6, ANKRD13C, WDHD1, ERC1, HOXB9, MASP2, GSN, CKAP2, CDK6, IL33R, CYP3A7, SKA2, SAFB2

Column: 41467_2018_7987_MOESM5_ESM.xlsx-Gene-Sets-Unnamed_282
Caption: (Weighted), and Metric for ranking genes (t Test). Values represent the False Discovery Rate (-log**2**)  Supplementary Data 2
Genes (21): HSD3B7, CDKN1A, SGK2, CCNE1, GTF2A1L, WDR1, CYB5B, MXD3, MDM2, CLIC3, UCP2, INHBA, PRRX2, SALL1, SPOCK1, SLC22A2, MAT2A, DUSP6, ERCC1, CKAP2L, SLC6A4

Column: 41467_2018_7987_MOESM5_ESM.xlsx-Gene-Sets-Unnamed_283
Caption: (Weighted), and Metric for ranking genes (t Test). Values represent the False Discovery Rate (-log**2**)  Supplementary Data 2
Genes (22): MAGI2, CKAP4, IQGAP3, HSPA1A, CDKN1C, SCMH1, EREG, MC2R, CYP2U1, GUCY1A1, WDR4, SGK3, MIS18BP1, PSAP, CFAP141, CCN4, REM1, TBC1D16, DUT, TRIB2, MFSD2A, OGT

Column: 41467_2018_7987_MOESM5_ESM.xlsx-Gene-Sets-Unnamed_284
Caption: (Weighted), and Metric for ranking genes (t Test). Values represent the False Discovery Rate (-log**2**)  Supplementary Data 2
Genes (21): CCN1, WDR77, ITGB2, TRPV1, ITGA1, DRAM1, CDKN2C, GUCY1B1, ERLIN1, PTEN, POLD2, MDFIC, SH3PXD2A, DYRK2, TCAF2, MKI67, SENP3, ADAMTS18, HSPA1A, IRAK1, CKLF

Column: 41467_2018_7987_MOESM5_ESM.xlsx-Gene-Sets-Unnamed_285
Caption: (Weighted), and Metric for ranking genes (t Test). Values represent the False Discovery Rate (-log**2**)  Supplementary Data 2
Genes (22): WFDC3, DAAM1, RTKN2, ITGA10, ITGB5, PMP22, SKIL, PTOV1, CTTN, CDS2, MEOX1, GDF11, SF1, DCK, ADRB1, DYRK3, HSPA1B, MRPL12, CKS1B, ERMP1, NSD2, TRPV6

Column: 41467_2018_7987_MOESM5_ESM.xlsx-Gene-Sets-Unnamed_286
Caption: (Weighted), and Metric for ranking genes (t Test). Values represent the False Discovery Rate (-log**2**)  Supplementary Data 2
Genes (23): ARAP2, MRPL16, SLC1A1, CXCL8, TSC22D3, MFHAS1, E2F1, GMPR, SF3B4, GINS3, KCNN1, ITGA11, HHIPL1, TSPAN15, CEBPD, HAPLN3, ETV1, CKS2, HSPB8, WNT10A, PTPN13, DAB2, IVD

Column: 41467_2018_7987_MOESM5_ESM.xlsx-Gene-Sets-Unnamed_287
Caption: (Weighted), and Metric for ranking genes (t Test). Values represent the False Discovery Rate (-log**2**)  Supplementary Data 2
Genes (23): COLEC12, CLIC1, FOXO3, HTATIP2, TMEM138, ETV4, ITGA11, ZDHHC2, HECW2, ARID5A, MRPL18, WWC1, JPH1, SLC20A1, PTPRM, DACH2, MXRA8, TTLL1, SFPQ, PIK3CB, MGST1, E2F7, CENPF

Column: 41467_2018_7987_MOESM5_ESM.xlsx-Gene-Sets-Unnamed_288
Caption: (Weighted), and Metric for ranking genes (t Test). Values represent the False Discovery Rate (-log**2**)  Supplementary Data 2
Genes (21): CLMP, MECOM, SRSF6, TYMS, ECT2, HTATIP2, PTS, SEMA3E, NGF, DAP, UBC, YWHAH, PCDHB10, KCNK1, PFKP, MRPL34, CLIC3, CLDN23, HERC3, KMT2C, SLC67A1

Column: 41467_2018_7987_MOESM5_ESM.xlsx-Gene-Sets-Unnamed_289
Caption: (Weighted), and Metric for ranking genes (t Test). Values represent the False Discovery Rate (-log**2**)  Supplementary Data 2
Genes (22): PTX3, MLLT1, EFEMP1, SLC25A27, CSRNP1, DBF4, NAB1, SFXN5, POLE2, ADAM9, HTRA3, MRPS10, CHKB, CLIC5, SLC12A5, BRINP3, HES2, ZNF185, EVI2A, KCNT2, DBNDD2, UCP2

Column: 41467_2018_7987_MOESM5_ESM.xlsx-Gene-Sets-Unnamed_290
Caption: (Weighted), and Metric for ranking genes (t Test). Values represent the False Discovery Rate (-log**2**)  Supplementary Data 2
Genes (21): MARCKS, SGO2, ZNF367, EGFLAM, KCTD14, PYGB, DYRK2, MLLT10, ANP32E, CHMP2B, KBTBD8, NECTIN2, USF2, MRPS22, DSCC1, HES4, UBE2L6, EVI2B, SLC25A36, B3GLCT, CLN6

Column: 41467_2018_7987_MOESM5_ESM.xlsx-Gene-Sets-Unnamed_291
Caption: (Weighted), and Metric for ranking genes (t Test). Values represent the False Discovery Rate (-log**2**)  Supplementary Data 2
Genes (22): TEX29, MLLT3, SLC35E3, SLC27A1, ZNF599, ATAD5, CLN8, ITGA2, RAB11A, COL4A1, VNN2, MRPS25, KCTD15, COMMD8, MTURN, HEY1, EGFR, SKA2, DCK, EXOC6, SH3PXD2B, CHRNB1

Column: 41467_2018_7987_MOESM5_ESM.xlsx-Gene-Sets-Unnamed_292
Caption: (Weighted), and Metric for ranking genes (t Test). Values represent the False Discovery Rate (-log**2**)  Supplementary Data 2
Genes (22): LCORL, CDK6, ALG10, SV2B, DCN, MRTO4, ITGA2, CD46, EXPH5, VPS13A, EGR1, CCNE1, CLPTM1L, SHCBP1, ZNF71, CHST9, SLC2A10, CHAF1B, HEY2, RAB24, MFAP2, KDELR2

Column: 41467_2018_7987_MOESM5_ESM.xlsx-Gene-Sets-Unnamed_293
Caption: (Weighted), and Metric for ranking genes (t Test). Values represent the False Discovery Rate (-log**2**)  Supplementary Data 2
Genes (22): CIRBP, SKIC2, KDELR3, ZWILCH, EHD1, PID1, RAB3D, PDLIM3, VBP1, H4C12, ITGA3, CLSPN, MOV10, HINT3, MFSD2A, DDAH1, SLC30A1, MSH2, EYA2, MMD, ABTB1, VWA5A

Column: 41467_2018_7987_MOESM5_ESM.xlsx-Gene-Sets-Unnamed_294
Caption: (Weighted), and Metric for ranking genes (t Test). Values represent the False Discovery Rate (-log**2**)  Supplementary Data 2
Genes (23): F11R, MMP16, IFI27L1, SLC3A1, ZWINT, WNT10A, PRELP, CLCA1, HIP1, EHD4, MSLN, USP1, MAGT1, RAB5B, TCAF2, ITGA3, ASAP1, KHDRBS3, CMTM7, NRN1, GALNT13, SLC1A5, ICAM2

Column: 41467_2018_7987_MOESM5_ESM.xlsx-Gene-Sets-Unnamed_295
Caption: (Weighted), and Metric for ranking genes (t Test). Values represent the False Discovery Rate (-log**2**)  Supplementary Data 2
Genes (21): ING4, PCLAF, MSN, SLC40A1, IFITM3, MNAT1, LPAR3, HIPK2, XPNPEP2, ABCA8, SLC23A2, CHML, FADS1, ASAP3, ABLIM1, ITGA4, RFTN2, RAB9A, DCK, CLCA2, ELAVL1

Column: 41467_2018_7987_MOESM5_ESM.xlsx-Gene-Sets-Unnamed_296
Caption: (Weighted), and Metric for ranking genes (t Test). Values represent the False Discovery Rate (-log**2**)  Supplementary Data 2
Genes (21): FADS3, MOB3A, CLEC1B, G2E3, ODC1, MTHFD2, CNKSR3, ZBTB7A, DDX11, SIX1, SLC4A2, SOD3, ELL2, HIVEP3, TRIL, SLC44A1, TSPAN15, ITIH5, ZNF281, IGFBP7, RABAC1

Column: 41467_2018_7987_MOESM5_ESM.xlsx-Gene-Sets-Unnamed_297
Caption: (Weighted), and Metric for ranking genes (t Test). Values represent the False Discovery Rate (-log**2**)  Supplementary Data 2
Genes (21): CLEC4F, MAP1A, SLC45A3, GPR137B, TUT4, PIK3CB, ITIH6, RALGDS, HIC2, BARD1, CIP2A, ELOVL5, CNN3, MTMR10, HMGB3, ZXDC, DDX27, SLC7A5, FAH, MTHFD1, ROR2

Column: 41467_2018_7987_MOESM5_ESM.xlsx-Gene-Sets-Unnamed_298
Caption: (Weighted), and Metric for ranking genes (t Test). Values represent the False Discovery Rate (-log**2**)  Supplementary Data 2
Genes (22): ELOVL6, UPK3B, ZFP36, PORCN, TYMS, IL12RB1, SLC6A12, DDX39A, ABHD17C, CLEC7A, KIF11, GINS4, MTHFD2, HNRNPA2B1, RARA, PRPSAP1, RBM47, MYBL2, PRSS23, CNOT10, TFPI, ITIH6

Column: 41467_2018_7987_MOESM5_ESM.xlsx-Gene-Sets-Unnamed_299
Caption: (Weighted), and Metric for ranking genes (t Test). Values represent the False Discovery Rate (-log**2**)  Supplementary Data 2
Genes (21): MUC5B, EMP2, SMAP2, KIF14, MYC, PLCXD2, DENND4B, CLMN, GPR157, HMGCS1, TRPS1, SLC7A11, FAM110C, ZFP36L2, IL18RAP, POLE2, HR, RASA4, GAB2, COG1, CST3

Column: 41467_2018_7987_MOESM5_ESM.xlsx-Gene-Sets-Unnamed_300
Caption: (Weighted), and Metric for ranking genes (t Test). Values represent the False Discovery Rate (-log**2**)  Supplementary Data 2
Genes (21): GM2A, ZDHHC21, COG3, LHX9, CNKSR1, SLC9A1, OSMR, HS3ST3A1, PCED1B, MX1, VEZF1, KIF20A, IL33R, EPB41L2, KRT71, RBMS2, DEPDC1, SMC4, MYCN, ANP32E, FBXO2

Column: 41467_2018_7987_MOESM5_ESM.xlsx-Gene-Sets-Unnamed_301
Caption: (Weighted), and Metric for ranking genes (t Test). Values represent the False Discovery Rate (-log**2**)  Supplementary Data 2
Genes (20): CKS1B, ATAD5, SENP1, RCN1, SARDH, COIL, EPOR, INHBA, METTL21A, DEPDC1B, NAA15, SLPI, GLT8D2, FABP7, CNKSR3, N4BP2L1, ZNF75D, KIF23, HS6ST1, SMG7

Column: 41467_2018_7987_MOESM5_ESM.xlsx-Gene-Sets-Unnamed_302
Caption: (Weighted), and Metric for ranking genes (t Test). Values represent the False Discovery Rate (-log**2**)  Supplementary Data 2
Genes (21): MYB, HSD17B2, DFFA, COL12A1, ERBB2, BRCA2, DUSP15, RETREG1, RECK, CUL7, RRAD, SMTN, CHAF1B, DAG1, STAT1, IRGM, NAA38, CNN3, KLHL28, SMARCA2, KIF2C

Column: 41467_2018_7987_MOESM5_ESM.xlsx-Gene-Sets-Unnamed_303
Caption: (Weighted), and Metric for ranking genes (t Test). Values represent the False Discovery Rate (-log**2**)  Supplementary Data 2
Genes (21): CNOT7, DGKZ, IRX1, CARF, SMYD5, H4C12, C1RL, SGO2, C1QL1, COL4A1, SMCHD1, ERCC6L, NASP, FOXS1, KLHL29, HSPA2, NXPE3, RIN2, MYB, CSPG4, KIF4A

Column: 41467_2018_7987_MOESM5_ESM.xlsx-Gene-Sets-Unnamed_304
Caption: (Weighted), and Metric for ranking genes (t Test). Values represent the False Discovery Rate (-log**2**)  Supplementary Data 2
Genes (20): TLCD3A, NCAPH, COL4A2, COBLL1, SOCS1, RNASE4, IRX2, MAPK4, KLHL7, PHYHIPL, DUSP9, PPP1R14A, USP1, ERG, IGF2R, DHCR7, HYAL4, SMOC2, KLHL29, RGS4

Column: 41467_2018_7987_MOESM5_ESM.xlsx-Gene-Sets-Unnamed_305
Caption: (Weighted), and Metric for ranking genes (t Test). Values represent the False Discovery Rate (-log**2**)  Supplementary Data 2
Genes (21): ESPL1, DHFR, RIPOR2, IRX2, SOBP, COL3A1, GINS1, COL4A3, PLCXD2, KLHL30, CFAP210, SORD, SMPDL3A, KRT18, NCBP1, RPL22, ID3, CDYL, MYCN, LPAR3, PGAP2

Column: 41467_2018_7987_MOESM5_ESM.xlsx-Gene-Sets-Unnamed_306
Caption: (Weighted), and Metric for ranking genes (t Test). Values represent the False Discovery Rate (-log**2**)  Supplementary Data 2
Genes (20): RRAGC, MYOM2, KLHL30, STRADB, BPIFC, ODC1, COL4A3, MCM8, ITPR1, KRT34, NDE1, ESRRG, IER5, DHRS13, SOX11, COL8A1, ITGA11, NFIX, DIPK1A, PDE4B

Column: 41467_2018_7987_MOESM5_ESM.xlsx-Gene-Sets-Unnamed_307
Caption: (Weighted), and Metric for ranking genes (t Test). Values represent the False Discovery Rate (-log**2**)  Supplementary Data 2
Genes (20): LUZP4, RRAS, COMMD4, CENPL, IFNGR1, SACK1F, KLHL31, SNRPN, DHX37, KRT7, H1-5, NDUFAF4, COL4A5, BARD1, SERPINH1, NAMPT, ITGB7, ETV5, SPAG5, ITPKB

Column: 41467_2018_7987_MOESM5_ESM.xlsx-Gene-Sets-Unnamed_308
Caption: (Weighted), and Metric for ranking genes (t Test). Values represent the False Discovery Rate (-log**2**)  Supplementary Data 2
Genes (21): IFNGR2, S100A13, LRATD2, LAMA4, SNTB1, KLF6, ITGBL1, DIAPH3, KCNN4, NCR3, KRT8, RAB31, LAYN, PDE3A, POU4F1, DKC1, NEDD4L, PRSS23, COPG1, SPC24, EVI2B

Column: 41467_2018_7987_MOESM5_ESM.xlsx-Gene-Sets-Unnamed_309
Caption: (Weighted), and Metric for ranking genes (t Test). Values represent the False Discovery Rate (-log**2**)  Supplementary Data 2
Genes (21): LDLRAP1, COPS3, MIS18A, CORO1A, SPPL2B, BCKDHA, TSLIG3A, PLCXD2, DIP2C, SARDH, SPATA20, NEK2, LAMA5, LHFPL5, EXO1, SCIN, ITPR2, IGFBP3, TNFAIP6, KIAA0930, NDST2

Column: 41467_2018_7987_MOESM5_ESM.xlsx-Gene-Sets-Unnamed_310
Caption: (Weighted), and Metric for ranking genes (t Test). Values represent the False Discovery Rate (-log**2**)  Supplementary Data 2
Genes (21): SPART, SPTAN1, COTL1, EXOC7, IGFBP5, RIPK2, PRG4, COPS6, EDIL3, LETM2, LHX9, SCP2, NDUFA12, FAR2, LAMA5, DIS3L2, GNG10, IL6ST, ITPRIPL2, NET1, WWC1

Column: 41467_2018_7987_MOESM5_ESM.xlsx-Gene-Sets-Unnamed_311
Caption: (Weighted), and Metric for ranking genes (t Test). Values represent the False Discovery Rate (-log**2**)  Supplementary Data 2
Genes (19): NLRP2, COPZ2, RPLP0, SDHC, EXOSC9, NFKBIA, COQ3, CP, SRC, SEC16B, NDUFV2, CKS1B, PDSS1, SPP1, IGFBP7, PLA2G15, LHFPL6, JAM2, FARSB

Column: 41467_2018_7987_MOESM5_ESM.xlsx-Gene-Sets-Unnamed_312
Caption: (Weighted), and Metric for ranking genes (t Test). Values represent the False Discovery Rate (-log**2**)  Supplementary Data 2
Genes (19): IGFL1, FBLIM1, SPRY1, GCC2, SRRM1, SPRY3, RAD18, KCNAB2, NFKBIZ, BRCA2, LIFR, CPD, NFAT5, COQ7, FZD7, EXPH5, SEC22B, CLIC6, DTX3

Column: 41467_2018_7987_MOESM5_ESM.xlsx-Gene-Sets-Unnamed_313
Caption: (Weighted), and Metric for ranking genes (t Test). Values represent the False Discovery Rate (-log**2**)  Supplementary Data 2
Genes (19): WNT2, EXT1, SPRY2, KCNF1, IGFL2, SEC23A, NGEF, SLC35F1, FBLN1, CORO1C, NFIC, DUSP5, LRP3, SGO2, CPEB1, LMNB1, STK35, IGF2R, PLA2G4C

Column: 41467_2018_7987_MOESM5_ESM.xlsx-Gene-Sets-Unnamed_314
Caption: (Weighted), and Metric for ranking genes (t Test). Values represent the False Discovery Rate (-log**2**)  Supplementary Data 2
Genes (19): LMNB2, FCF1, DUSP9, NFIL3, PXMP4, L3MBTL3, SMIM13, CLC, SSBP4, CGAS, EXTL3, KCNN4, GPX8, IGSF8, CPNE3, SEC31A, NGF, COTL1, STK38

Column: 41467_2018_7987_MOESM5_ESM.xlsx-Gene-Sets-Unnamed_315
Caption: (Weighted), and Metric for ranking genes (t Test). Values represent the False Discovery Rate (-log**2**)  Supplementary Data 2
Genes (19): EZH1, KIF16B, NFKB1, CLC, CAMK1D, SYT1, EMC8, BMPR1A, FDPS, EML1, ZDHHC2, IKBIP, SPRY1, GSDME, NHP2, SEL1L, CPNE8, ST3GAL6, GINS1

Column: 41467_2018_7987_MOESM5_ESM.xlsx-Gene-Sets-Unnamed_316
Caption: (Weighted), and Metric for ranking genes (t Test). Values represent the False Discovery Rate (-log**2**)  Supplementary Data 2
Genes (16): NID1, RSPH3, EZR, LCE1D, COL8A2, DLC1, ST6GAL1, EID1, FER, IL18R1, CCP110, ST6GALNAC4, TACC2, MCM8, SEMA3F, NFKB1

Column: 41467_2018_7987_MOESM5_ESM.xlsx-Gene-Sets-Unnamed_317
Caption: (Weighted), and Metric for ranking genes (t Test). Values represent the False Discovery Rate (-log**2**)  Supplementary Data 2
Genes (20): DLGAP5, STC1, EDN1, CPNE2, SERPINB9, LGALS8, F12, CRIM1, CENPL, NME1, KLHL30, LYNX1, TACC3, CCDC81, SGCE, SLC25A45, FERMT1, IL1R1, ZCWPW1, NKG7

Column: 41467_2018_7987_MOESM5_ESM.xlsx-Gene-Sets-Unnamed_318
Caption: (Weighted), and Metric for ranking genes (t Test). Values represent the False Discovery Rate (-log**2**)  Supplementary Data 2
Genes (18): FGD4, SERPINE2, IL1R2, SH3RF2, DKC1, DMC1, CD300LB, NMT1, SNX29, GSN, NKX2-1, RAD51AP1, LGALS9, IFI27, STMN3, CRIP1, F3, CPSF4

Column: 41467_2018_7987_MOESM5_ESM.xlsx-Gene-Sets-Unnamed_319
Caption: (Weighted), and Metric for ranking genes (t Test). Values represent the False Discovery Rate (-log**2**)  Supplementary Data 2
Genes (19): SESN1, UBE3D, INMT, DYNLT3, CRYAB, NOP2, IL33R, TDRKH, FADS1, NME1, CREB1, DMD, LGALS9, LONRF3, ADM, STOX1, FGF2, OLFM2, CFAP68

Column: 41467_2018_7987_MOESM5_ESM.xlsx-Gene-Sets-Unnamed_320
Caption: (Weighted), and Metric for ranking genes (t Test). Values represent the False Discovery Rate (-log**2**)  Supplementary Data 2
Genes (18): CREB3, FAM107B, MIS18A, AGRP, NMI, DNAH11, SFRP2, CALU, LRP8, LZTS1, NOP58, FGFR3, SPTY2D1, SLC25A24, CRYM, IL1RN, CDK2AP1, STXBP3

Column: 41467_2018_7987_MOESM5_ESM.xlsx-Gene-Sets-Unnamed_321
Caption: (Weighted), and Metric for ranking genes (t Test). Values represent the False Discovery Rate (-log**2**)  Supplementary Data 2
Genes (19): FAM110B, LRRC8C, TBC1D10B, CSF1, FHIT, GRIK2, NPNT, KRT13, CREB3L2, CABCOCO1, MTHFD2L, PLEKHH2, DNAJC21, WWC1, SGCB, SULT1C2, ZMAT1, ANKH, IL32

Column: 41467_2018_7987_MOESM5_ESM.xlsx-Gene-Sets-Unnamed_322
Caption: (Weighted), and Metric for ranking genes (t Test). Values represent the False Discovery Rate (-log**2**)  Supplementary Data 2
Genes (20): LANCL3, DNAJC6, FAM111A, MAX, NOPCHAP1, LTBP1, FHL1, TCF3, PDSS1, TMEM45A, DUT, CREB5, SYTL2, CSF1R, IL6, SHC1, NOP16, NET1, NPPB, ACVR1B

Column: 41467_2018_7987_MOESM5_ESM.xlsx-Gene-Sets-Unnamed_323
Caption: (Weighted), and Metric for ranking genes (t Test). Values represent the False Discovery Rate (-log**2**)  Supplementary Data 2
Genes (20): FHOD3, IL7R, GLIS2, FAM111B, RAD18, SIRT2, TCOF1, TAF9B, CABLES1, CSF2RA, TNPO1, TCEA3, DNM3, USP17L2, LY6E, CREM, NR1D2, SELENOH, NOP56, LGALS3

Column: 41467_2018_7987_MOESM5_ESM.xlsx-Gene-Sets-Unnamed_324
Caption: (Weighted), and Metric for ranking genes (t Test). Values represent the False Discovery Rate (-log**2**)  Supplementary Data 2
Genes (19): BMAL1, TES, IRAG1, INHBB, ANKRD13C, KCND1, LYN, NOS1AP, CRIM1, DUSP5, SIX1, NR4A1, TARS3, WWTR1, PABIR2, HOXC13, FIBIN, LIMA1, DNMT1

Column: 41467_2018_7987_MOESM5_ESM.xlsx-Gene-Sets-Unnamed_325
Caption: (Weighted), and Metric for ranking genes (t Test). Values represent the False Discovery Rate (-log**2**)  Supplementary Data 2
Genes (20): CSRNP2, FIGN, GFPT2, TFE3, NCEH1, UCP2, LMOD1, ICA1L, NOS2, MAD2L1, DOCK5, NSMCE4A, CSNK1G3, CGAS, STMN1, SIX4, TCIRG1, CYFIP2, CRLF3, INSL4

Column: 41467_2018_7987_MOESM5_ESM.xlsx-Gene-Sets-Unnamed_326
Caption: (Weighted), and Metric for ranking genes (t Test). Values represent the False Discovery Rate (-log**2**)  Supplementary Data 2
Genes (20): FKBP10, CHRNB1, JARID2, EBP, MALT1, TFDP2, EMC9, NSUN2, ALYREF, SLC12A2, REM1, WDR45, OLFML1, MED27, CSRP1, SPRY1, NR4A2, LONRF3, INSR, DPF3

Column: 41467_2018_7987_MOESM5_ESM.xlsx-Gene-Sets-Unnamed_327
Caption: (Weighted), and Metric for ranking genes (t Test). Values represent the False Discovery Rate (-log**2**)  Supplementary Data 2
Genes (18): IRF6, MAN2A1, NRL, LOXL4, HEXB, COL8A2, SLC1A5, TIMELESS, DPH2, OR52B2, NUBP1, FKBP14, FAM169A, BTBD3, CSRP2, IRAK1, TFPI, CRY1

Column: 41467_2018_7987_MOESM5_ESM.xlsx-Gene-Sets-Unnamed_328
Caption: (Weighted), and Metric for ranking genes (t Test). Values represent the False Discovery Rate (-log**2**)  Supplementary Data 2
Genes (20): EVA1A, RIPOR3, RTKN2, CSE1L, THBD, DRAM1, NUDCD2, ISG20, FKBP1B, TAS2R60, ADGRL3, RALGPS1, MAP3K5, MC4R, SLC25A17, EDN1, CTDSP2, MAP1B, NRXN3, TLN1

Column: 41467_2018_7987_MOESM5_ESM.xlsx-Gene-Sets-Unnamed_329
Caption: (Weighted), and Metric for ranking genes (t Test). Values represent the False Discovery Rate (-log**2**)  Supplementary Data 2
Genes (18): TM2D3, HHIPL1, RAD51AP1, LTBP1, NTRK1, FAM111A, SLC38A2, ANAPC16, TMEM100, MATN3, SHC2, SLF2, HEXA, VCAN, LRCH2, NUP107, ISYNA1, DTL

Column: 41467_2018_7987_MOESM5_ESM.xlsx-Gene-Sets-Unnamed_330
Caption: (Weighted), and Metric for ranking genes (t Test). Values represent the False Discovery Rate (-log**2**)  Supplementary Data 2
Genes (18): OCRL, NUP50, CTF1, MCAM, TMEM138, SPATS2L, TMEM38A, PIK3R1, TMEM131, DTYMK, SLC44A2, PLAUR, FAM3C, TM4SF4, ITGA1, CXCL10, CSRP1, LRFN3

Column: 41467_2018_7987_MOESM5_ESM.xlsx-Gene-Sets-Unnamed_331
Caption: (Weighted), and Metric for ranking genes (t Test). Values represent the False Discovery Rate (-log**2**)  Supplementary Data 2
Genes (19): SMAD6, ITGA5, MTFR2, PLPPR3, CCN2, DUSP1, MCM10, LRP1, CSRP2, NUP54, PKNOX1, TDRKH, ODC1, EGR1, RFX3, HGSNAT, TM7SF2, ETAA1, SEMA3E

Column: 41467_2018_7987_MOESM5_ESM.xlsx-Gene-Sets-Unnamed_332
Caption: (Weighted), and Metric for ranking genes (t Test). Values represent the False Discovery Rate (-log**2**)  Supplementary Data 2
Genes (19): LRRC17, TNC, ITGA9, SLC25A24, NUP85, LRRC58, HMOX1, TM9SF3, PIMREG, RABAC1, ARHGEF10, BRINP3, SMARCA2, EDNRB, STYK1, DUSP4, OLIG2, CST6, MCM2

Column: 41467_2018_7987_MOESM5_ESM.xlsx-Gene-Sets-Unnamed_333
Caption: (Weighted), and Metric for ranking genes (t Test). Values represent the False Discovery Rate (-log**2**)  Supplementary Data 2
Genes (19): CSTF2, CERS3, NUP93, GIGYF1, SMOC2, FAM107B, OPCML, CABCOCO1, ITGAV, TNFAIP2, LRRK2, RUMY1, LRRC59, DUSP6, ASAP2, TPBG, MCM3, TMC5, PAMR1

Column: 41467_2018_7987_MOESM5_ESM.xlsx-Gene-Sets-Unnamed_334
Caption: (Weighted), and Metric for ranking genes (t Test). Values represent the False Discovery Rate (-log**2**)  Supplementary Data 2
Genes (18): B3GLCT, CEMIP2, LTBP1, SYDE1, CSTF2T, CTNNA1, PHF6, NUSAP1, MCM5, TMED4, SNAI2, OSM, PTTG1, TOLLIP, DUT, ITPKC, RIMKLB, LRRC59

Column: 41467_2018_7987_MOESM5_ESM.xlsx-Gene-Sets-Unnamed_335
Caption: (Weighted), and Metric for ranking genes (t Test). Values represent the False Discovery Rate (-log**2**)  Supplementary Data 2
Genes (20): AIF1, OXSR1, CSTF3, HELLS, TMEM106B, IVL, DUSP3, TOP2A, CTNNAL1, SELENOH, SACK1D, COMMD8, MCM6, FOXA1, ANXA3, DYRK2, NXT1, FKBP9, LY6S, SNAPIN

Column: 41467_2018_7987_MOESM5_ESM.xlsx-Gene-Sets-Unnamed_336
Caption: (Weighted), and Metric for ranking genes (t Test). Values represent the False Discovery Rate (-log**2**)  Supplementary Data 2
Genes (18): TP53, MCM7, TMEM37, DYRK3, SND1, MYH10, CTPS1, PGPEP1, JAG1, FOXP1, PA2G4, NR4A3, WWTR1, EREG, CIBAR1, CDK6, KLHL29, ODC1

Column: 41467_2018_7987_MOESM5_ESM.xlsx-Gene-Sets-Unnamed_337
Caption: (Weighted), and Metric for ranking genes (t Test). Values represent the False Discovery Rate (-log**2**)  Supplementary Data 2
Genes (20): MOV10, JAK2, PAICS, LRRC61, STMN1, GABBR1, ORC1, TRAM2, SPARCL1, FANCB, FOXQ1, ADAMTS1, CTDSPL2, S100A5, E2F1, CTPS2, MCPH1, CDC25B, TMEM47, PDGFRB

Column: 41467_2018_7987_MOESM5_ESM.xlsx-Gene-Sets-Unnamed_338
Caption: (Weighted), and Metric for ranking genes (t Test). Values represent the False Discovery Rate (-log**2**)  Supplementary Data 2
Genes (20): LY6E, VMP1, TRIP13, JPH2, IER3, EIF4EBP2, FANCD2, SPTAN1, CTSF, FRY, ORC6, MCTP2, CYP4V2, DDAH1, NRN1, E2F7, CCN2, PAK1, NYNRIN, CHRNB1

Column: 41467_2018_7987_MOESM5_ESM.xlsx-Gene-Sets-Unnamed_339
Caption: (Weighted), and Metric for ranking genes (t Test). Values represent the False Discovery Rate (-log**2**)  Supplementary Data 2
Genes (18): CC2D2A, LYNX1, ETS1, OTUD4, CTNNAL1, GNB5, HDAC11, FSCN1, RFTN2, KLHL41, TMOD1, PARP8, FANCG, SPTBN1, ECT2, CTSS, OLFML2A, MDFIC

Column: 41467_2018_7987_MOESM5_ESM.xlsx-Gene-Sets-Unnamed_340
Caption: (Weighted), and Metric for ranking genes (t Test). Values represent the False Discovery Rate (-log**2**)  Supplementary Data 2
Genes (19): SQSTM1, KCNC4, PAX4, PA2G4, TVP23B, MED8, TNFRSF11A, SLC22A15, TROAP, RND1, FANCI, FSIP1, MACC1, SIX1, CCDC122, CTPS1, ACTG2, TAS2R60, CUL4B

Column: 41467_2018_7987_MOESM5_ESM.xlsx-Gene-Sets-Unnamed_341
Caption: (Weighted), and Metric for ranking genes (t Test). Values represent the False Discovery Rate (-log**2**)  Supplementary Data 2
Genes (19): SNX5, MACROD1, TNFSF10, FAM111A, CXCL6, CTRL, KCNE4, MELK, PCNA, CACNA1C, TSC2, PBX3, CX3CR1, FTH1, GPR146, FASTKD2, GPR137B, CDC42EP2, SSBP2

Column: 41467_2018_7987_MOESM5_ESM.xlsx-Gene-Sets-Unnamed_342
Caption: (Weighted), and Metric for ranking genes (t Test). Values represent the False Discovery Rate (-log**2**)  Supplementary Data 2
Genes (20): TP53INP1, SSBP4, KCNIP3, FBLN5, FUCA1, CTSC, PPIL1, SLAIN2, EFEMP1, F2RL2, ABTB1, RBM47, MFAP5, PCID2, PLPP3, PF4, CDK17, PLAUR, TTK, MASP1

Column: 41467_2018_7987_MOESM5_ESM.xlsx-Gene-Sets-Unnamed_343
Caption: (Weighted), and Metric for ranking genes (t Test). Values represent the False Discovery Rate (-log**2**)  Supplementary Data 2
Genes (20): KCNJ16, FBLN2, DSCC1, MATN2, PDCD2, PPBP, MGLL, SSPN, GPC3, TPCN1, TTYH3, FCSK, THBS2, ETAA1, MARS2, EGFLAM, CUL4A, FBN1, PCNA, CRYZ

Column: 41467_2018_7987_MOESM5_ESM.xlsx-Gene-Sets-Unnamed_344
Caption: (Weighted), and Metric for ranking genes (t Test). Values represent the False Discovery Rate (-log**2**)  Supplementary Data 2
Genes (20): FBN2, KCNN3, CXCR4, LRP8, FBXL2, MAN1A2, IGSF3, MKI67, TPD52, FUS, CWF19L1, MEGF10, ST13, GPAA1, HMGCS1, FBLIM1, PDLIM1, STYK1, PDE4B, EGFR

Column: 41467_2018_7987_MOESM5_ESM.xlsx-Gene-Sets-Unnamed_345
Caption: (Weighted), and Metric for ranking genes (t Test). Values represent the False Discovery Rate (-log**2**)  Supplementary Data 2
Genes (21): MAPK8IP1, KDR, FAM107B, TUBA8, TRAPPC6A, MAN1C1, RIN3, STC1, ST3GAL2, PDE7A, KRT71, EGR1, FXYD5, CENPU, MGST3, SCARB2, CYBA, PFDN6, FBXO4, OPTN, TXLNG

Column: 41467_2018_7987_MOESM5_ESM.xlsx-Gene-Sets-Unnamed_346
Caption: (Weighted), and Metric for ranking genes (t Test). Values represent the False Discovery Rate (-log**2**)  Supplementary Data 2
Genes (20): PAPPA, DCAF6, PRIM2, PDIA3, EHD1, TUBB, MAN1C1, CYBB, FBXO5, TGM2, MMEL1, FYB1, ST3GAL5, MGST3, PTTG1, PBDC1, FABP7, PFKL, SPIDR, TRIM13

Column: 41467_2018_7987_MOESM5_ESM.xlsx-Gene-Sets-Unnamed_347
Caption: (Weighted), and Metric for ranking genes (t Test). Values represent the False Discovery Rate (-log**2**)  Supplementary Data 2
Genes (19): GLRB, ANXA3, EHD4, G6PD, FDPS, PEMT, CENPT, CUL7, PABPC1L, STAT3, MICALL2, TUBB2B, PGAM1, TRPC6, RAB34, MND1, CYB5B, CYFIP2, ACAD8

Column: 41467_2018_7987_MOESM5_ESM.xlsx-Gene-Sets-Unnamed_348
Caption: (Weighted), and Metric for ranking genes (t Test). Values represent the False Discovery Rate (-log**2**)  Supplementary Data 2
Genes (20): GNG12, RTKN2, PGK1, GNB5, ELAVL1, TSC22D3, FLRT3, TULP4, CYLD, GABRE, MNS1, CYGB, PER2, EREG, FEN1, TMEM131L, MBOAT1, PBX1, STX4, MID2

Column: 41467_2018_7987_MOESM5_ESM.xlsx-Gene-Sets-Unnamed_349
Caption: (Weighted), and Metric for ranking genes (t Test). Values represent the False Discovery Rate (-log**2**)  Supplementary Data 2
Genes (18): TP53INP1, KIAA1217, STX5, PFKFB3, FGF2, PHC2, MMP14, TEX26, BTBD8, FAM131B, FOXS1, ELL2, TSPAN1, CDC25B, CD2AP, CYP27B1, PALS1, GALNT3

Column: 41467_2018_7987_MOESM5_ESM.xlsx-Gene-Sets-Unnamed_350
Caption: (Weighted), and Metric for ranking genes (t Test). Values represent the False Discovery Rate (-log**2**)  Supplementary Data 2
Genes (21): PI4K2B, MEF2C, PHLDB2, IFRD2, DENND11, BMP8B, DDAH1, PHF5A, SYNPO, ELOVL5, MRGPRF, TSPAN6, RGS4, FAM185A, GALNT18, CCN1, FGF9, MRPL12, KHDRBS3, CYP39A1, UBA1

Column: 41467_2018_7987_MOESM5_ESM.xlsx-Gene-Sets-Unnamed_351
Caption: (Weighted), and Metric for ranking genes (t Test). Values represent the False Discovery Rate (-log**2**)  Supplementary Data 2
Genes (20): PIGH, GAS2L3, ATP9A, MGST1, FUT4, SNRPD1, DAB2, ETS1, UBE2C, CEMIP, MRPS34, FGFR1, CCN1, PHLDA1, MEF2C, SRP19, ELOVL6, PGAP2, TAPBP, TTC3

Column: 41467_2018_7987_MOESM5_ESM.xlsx-Gene-Sets-Unnamed_352
Caption: (Weighted), and Metric for ranking genes (t Test). Values represent the False Discovery Rate (-log**2**)  Supplementary Data 2
Genes (21): PIM1, TBL1XR1, FIGNL1, MEF2C, FAM234B, PHLDB2, UBE2E2, SPINK13, CTSD, SRPX, DAP3, RND1, ETS2, TTLL3, GATC, BPIFC, GGTA1, CYS1, MSRB3, EMP2, MAP6
